Paper: PMC9545210
Gene lists read by software from the paper's tables and supplementary files (Rummagene). Names were converted to human gene symbols, whatever the organism studied; row order is not kept.

Column: EJI-52-1095.nxml--Antibody
Caption: purchased from BioLegend, eBioscience, BD Biosciences, or Thermo Fisher Scientific as listed in Table **1**  List of antibodiesCD103CD127CD3CD4CD44CD45.1CD45.2CD62LCD69CD8αKLRG1TCRβ
Genes (7): IL7R ITGAE CD44 SELL CD69 KLRG1 CD4
